Paper: PMC5829031
Gene lists read by software from the paper's tables and supplementary files (Rummagene). Names were converted to human gene symbols, whatever the organism studied; row order is not kept.

Column: fimmu-09-00278.nxml--TF
Caption: to bind differentially to each 5′URR sequence by in silico analysis (Tables 5 and **6**)  Transcription factor (TF) binding site variation between human leukocyte antigen-G (HLA-G) haplotypes (“0” describes a loss of binding site; “1” a gain of binding site the sites variation; “−”a binding site diminution; and “+” a binding site augmentation)SREBF1RFX1NFE2C/EBPNF1RELMEF-2SRFRUNX1SOX5STATTBPCDX1CUX1HNF1Lmo complexPOU2F1IRF1MYBELKFOXI1XFD-1E2FTEFPAX-4GATA1IKZF1SP1GRPRHNF4RXRNR2C1VDR
Genes (25): NF1, POU2F1, IRF1, NFE2, RUNX1, SREBF1, IKZF1, SOX5, SOAT1, TBP, HNF4A, NR2C1, MYEF2, SRF, CUX1, CDX1, SP1, FOXI1, TEF, GATA1, RFX1, HNF1A, MYB, REL, VDR
